Gene lists read by software from the paper's tables and supplementary files (Rummagene). Names were converted to human gene symbols, whatever the organism studied; row order is not kept.

Genes (6): BCS1L, DHRS11, SARM1, SCFD1, TMEM175, WIPI2
Column: 12035_2023_Article_3587.nxml-Table_1-Unnamed_0; 12035_2023_Article_3587.nxml-Table_3-Gene

Genes (5): BCS1L, DHRS11, SARM1, TMEM175, WIPI2
Column: 12035_2023_Article_3587.nxml-Table_2-Dataset

Paper: PMC10791788
